Paper: PMC6898841
Gene lists read by software from the paper's tables and supplementary files (Rummagene). Names were converted to human gene symbols, whatever the organism studied; row order is not kept.

Column: JAH3-8-e013018.nxml--Targets
Caption: used to infer the kinases linked with the toxicity response in cardiomyocytes (Figure 2D, **Table**)  Kinases Regulating Cardiomyocyte Survival Identified by Predictive Target Deconvolution ModelPI3KαmTORIGF1RCHEK2PI3KCδPI3KβRaf‐1FLT3B‐RAFMAP3K7MAP2K1PDGFRAPI3KγAURKAMETNTRK3MAP4K5CSNK1DFGFR3AKT1MST1R
Genes (14): AKT1, AURKA, CHEK2, CSNK1D, FGFR3, FLT3, IGF1R, MAP2K1, MAP3K7, MAP4K5, MET, MST1R, NTRK3, PDGFRA
